Gene lists read by software from the paper's tables and supplementary files (Rummagene). Names were converted to human gene symbols, whatever the organism studied; row order is not kept.

Genes (19): BBS9, C12orf57, C2, C3, C4A, C5, C6, C7, C9, CD82, CKLF, MIEN1, NUCLEOLIN, PLAC8, POLR3F, POLR3G, POLR3H, SUPT20H, TBL1XR1
Column: 40168_2017_315_MOESM4_ESM.xlsx-Sheet1-HostID
Caption: feed additive have a significant effect on the fecal microbiome structure (“Methods”, Additional file **4**)  Pairwise Meta-Storms distances of all microbiome samples in this study for beta diversity analysis. (XLSX 137 kb)

Paper: PMC5541433
